Gene lists read by software from the paper's tables and supplementary files (Rummagene). Names were converted to human gene symbols, whatever the organism studied; row order is not kept.

Genes (20): ACRV1, CALCA, CLMP, EDDM3B, FSHB, GFAP, INSL3, KLK3, LEP, MYL11, OBP2B, PAFAH2, PROK1, PSPN, PTPRR, PZP, SPESP1, SPINT3, TEX101, XG
Column: main.nxml-Table_2-Control

Paper: PMC11987697
